Paper: PMC11301151
Gene lists read by software from the paper's tables and supplementary files (Rummagene). Names were converted to human gene symbols, whatever the organism studied; row order is not kept.

Column: main.nxml-Table_1-VARIABLE; main.nxml-Table_6-Variable
Genes (5): CFI FMOD PODXL2 TCN1 ELP1
